Gene lists read by software from the paper's tables and supplementary files (Rummagene). Names were converted to human gene symbols, whatever the organism studied; row order is not kept.

Genes (440): ABCB1, ABHD4, ABTB3, ACSL3, ACSS3, ACVR1C, ADAM28, ADAMTS1, ADAMTS14, ADCYAP1, ADGRG6, ADHFE1, AEBP1, AIRE, AJM1, ALDH1L1, ALDH3A1, ALDH7A1, ANGPT1, ANKRD7, ANOS1, ANPEP, ANTXR2, AP1AR, APBB1, APOBR, APOL4, ARAP2, ARFRP1, ARHGEF10L, ARHGEF17, ARMCX1, ARPP21, ARRDC3, ATF3, ATG9B, ATN1, ATP9A, AVP, AZU1, BCAN, BEND7, BEX1, BEX2, BGN, BHLHE41, BMP6, BRD3OS, BRSK2, BTC, C1orf116, C21orf91, C3orf80, CABLES1, CALN1, CAMK2A, CCDC171, CCDC175, CCDC18, CCDC92B, CCL3, CCL4, CCR4, CD109, CD19, CD24, CD244, CD44, CD72, CD79A, CD79B, CDH2, CDH4, CDH5, CDH6, CEMIP, CENPI, CEP68, CFI, CHST11, CHST15, CHTF18, CLDN4, CLEC4G, CLU, CMYA5, CNTN1, COBL, COL23A1, COL2A1, COL4A2, COL5A1, COL6A6, COL9A2, COLEC12, CORO2B, CPED1, CPNE7, CR2, CRACD, CRHBP, CSGALNACT1, CTSF, CXCL3, CXCL8, CXXC4, CYP27A1, CYP46A1, CYSLTR2, DAPK1, DBNDD1, DCHS1, DDX3Y, DENND2C, DENND5A, DHODH, DLGAP5, DNAH6, DNM3, DOCK1, DPPA4, DPYSL3, DSG2, DUSP26, DYRK1B, EBF1, EEF1A2, EGLN3, EGR1, EIF1AY, EIF2S3B, ELMO1, EMCN, ENTPD8, EPN3, ERAP2, EREG, ERFE, ERMN, ESRRA, EVI2B, F11R, F2R, FAM133A, FAM181B, FER1L6, FGD5, FIGN, FJX1, FKRP, FN1, FOXO6, FPGT-TNNI3K, FPR3, FSTL1, FZD6, GAB2, GBP2, GEN1, GIPC3, GOLM1, GP5, GPC4, GPM6B, GPR88, GPRASP1, GPRASP2, GPRIN1, GRTP1, GSTM1, GSTM4, H2AC25, H2BC21, H3C10, HDAC5, HDC, HELZ2, HES6, HIRIP3, HIVEP1, HLF, HOPX, HOXA3, HOXA4, HOXB2, HSPA1A, HSPA1B, IDS, IFI44L, IFNB1, IGBP1, IGFBP4, IRF2BP2, IRX1, ISG20, ITGA9, JUN, KAZALD1, KCNK6, KCTD16, KDM5D, KIF2A, KLF9, KLHL33, KLRF1, LAMP3, LARGE2, LCA5L, LCN10, LCN6, LEF1, LIG4, LIMCH1, LMO1, LOC102723407, LOC102723996, LRAT, LRFN2, LRFN3, LTB, LTBP4, LYAR, LYN, LYSMD2, LZTS3, MAP1A, MARCHF8, MARCKS, MAST3, MDGA2, MECOM, MED12L, MED13, MEIS1, MGAT3, MGLL, MME, MMP2, MMRN2, MORC4, MRPL36, MYCT1, MYEOV, MYH14, MYO16, MYOM2, NAP1L2, NAP1L3, NCKAP1, NEGR1, NFIL3, NID1, NKAPL, NLRP2, NPAS1, NPDC1, NPIPA5, NPR2, NPR3, NR3C2, NRIP1, NUP210L, OSR2, P4HA2, PADI2, PANX2, PARD3, PARP8, PAX5, PAX6, PBX1, PCDH9, PCDHB14, PCDHB5, PCDHGA5, PCDHGB3, PCDHGB5, PCED1B, PCSK1N, PDCL, PDE1C, PDE3A, PDGFA, PDZK1IP1, PGGHG, PGM5, PGR, PHACTR4, PIEZO2, PIF1, PIK3IP1, PKP2, PLAG1, PLCB4, PLOD2, PLXDC2, PLXNA1, PNPLA7, POU2AF1, PPP1R16B, PPP1R3B, PRDM16, PRKG1, PRKG2, PROM1, PRSS3, PSD3, PTGER4, PTGS1, PTGS2, PTPRC, RAB30, RAG2, RAPGEF2, RASAL1, RASSF9, RBPMS, RCBTB1, RECQL4, RFX2, RFX7, RGS1, RGS17, RGS18, RHOB, RIMS3, RNF150, RNF212, RNF24, ROBO4, ROGDI, RORA, RPS4X, RPS4Y1, RPS4Y2, RRP1, RTL5, RTL8B, RUBCNL, RUNX3, S1PR3, SASH1, SBF2, SDF2L1, SEL1L, SELENOP, SEMA6A, SEPTIN5, SERTAD1, SESN3, SETBP1, SH2D4B, SH3RF3, SHD, SIK3, SLC16A4, SLC17A5, SLC18A2, SLC1A6, SLC22A17, SLC26A11, SLC37A1, SLC43A3, SLC8A3, SLCO5A1, SLX9, SMOX, SNED1, SNRNP25, SNTB1, SNX7, SOBP, SOCS3, SORL1, SPARC, SPNS2, SPSB2, SRCIN1, STAG3, STEAP2, STOX2, SUN3, SYNGR4, SYT11, SYTL3, TAB2, TAF6L, TC2N, TCEAL2, TCEAL5, TDRD10, TDRP, TENT5C, TF, TFPI, THNSL2, THSD7A, THY1, TIMM10, TJP1, TLCD5, TMEM130, TMEM140, TMEM176A, TMEM272, TMSB4Y, TP53TG3D, TPRN, TRPS1, TSLIG3A, TSPAN10, TSPAN9, TUBA1A, TUBA8, TUBB4A, TUBG2, TUSC3, UBE2H, UBQLNL, UCHL1, USP6, USP9Y, UTY, VPREB1, VPREB3, VWF, WASHC1, XRRA1, ZBTB16, ZBTB4, ZBTB8A, ZC4H2, ZFAND2A, ZFY, ZMIZ1, ZNF219, ZNF385D, ZNF521, ZNF532, ZNF763
Column: Table3.xlsx-DEGs-HUMAN_CD34_cells

Genes (140): ABCB1, ABCC2, ABCG1, ACKR1, ACKR3, ACSBG1, ADAMTS1, ADGRG6, ADORA2A, ADORA2B, AK8, AKAP5, AKR7A3, ALDH1L1, ALDH7A1, AMH, ANGPT2, ARHGEF10, ARHGEF10L, ARHGEF17, ARHGEF4, ATF3, ATP8B1, BEX2, BLK, BMP4, BNIP3, BORCS8-MEF2B, C1R, C3AR1, C5AR1, CACNA1A, CACNB2, CACNG8, CALCRL, CAPN5, CATSPER1, CAV1, CCL23, CCL3, CCND1, CCR4, CCR5, CD163, CD19, CD22, CD247, CD274, CD40LG, CD44, CD79A, CD79B, CDC42EP2, CDH2, CETP, CHAC1, CHST15, CLU, COL16A1, COL4A2, COL9A2, COLEC12, CPE, CR2, CREB5, CSGALNACT1, CTSG, CXCL8, CYP2C8, DAPK1, DAPK2, DDIT3, DDR1, DNAJB1, DNTT, EGLN3, EGR1, ELF1, EPHX2, ERBB2, EREG, FLT1, FN1, FZD2, FZD6, GAB2, GATA3, GFRA2, GNA14, GNB1L, GNG11, GNG7, GRAP2, GSTM1, GSTM5, HLA-DQA2, HMOX1, HS3ST3B1, HSD17B13, HSPA6, IL12A, IL1R1, IL1RN, IL7R, ITGAX, JUN, KCNMB4, KDR, KLKB1, LEF1, LEPR, LY96, MAK, MALT1, MAOA, MMP15, MMP2, MT1X, MYH11, MYLK, NPR2, NUDT11, PDE6G, PDGFD, PLCD1, PLPP6, PPP2R2B, PRKCD, PRKCZ, PRKD1, PTGER3, PTGS2, RASD1, RELB, RHOB, RRAS, RYR1, SLC27A3, STX1A, TNFRSF9
Column: Table3.xlsx-IPA-Unnamed_4

Genes (144): ABCC2, ABCG2, ACKR3, ACSM1, ACVR2B, ADGRE1, ADORA2B, AKAP12, ALDH1L1, ALDH7A1, AOX1, APOBEC3A, APOE, AREG, ARHGAP6, ARHGEF10L, ARHGEF17, ARHGEF4, AZU1, BLK, BMP4, C5AR1, CACNA1A, CACNB2, CACNG8, CATSPER1, CAV1, CCL3, CCL4, CCND1, CCR5, CD14, CD163, CD19, CD200R1, CD22, CD247, CD274, CD40LG, CD44, CD72, CD79A, CD79B, CDC14B, CDH2, CDH5, CHRM3, CLU, COL16A1, COL4A2, COL9A2, COL9A3, CREB5, CSGALNACT1, CTSG, CXCL8, CYP2C8, CYP2E1, DAPK2, DDIT3, DDR1, DNAJB1, DNM3, DNTT, DSC2, EBF1, EFNA1, EGR1, EIF1AY, ELF1, EPHA2, ERBB2, EREG, F2RL1, FLT1, FN1, FPR1, FZD2, FZD6, FZD7, GAB2, GNA14, GNB1L, GNG11, GNG7, GRIN2D, GSTM4, HAMP, HLA-DQA2, HMOX1, HOPX, HS3ST3B1, HSPA6, IL11, IL1R1, IL1RN, IL7R, ITGAX, JUN, KDR, KLRD1, LEF1, LPAR1, LY96, MAOA, MAP1LC3A, MAP3K15, MME, MMP2, MPDZ, MPL, MYH11, MYL11, NCKAP1, NDST2, NLRP2, NUDT11, PDE9A, PDGFD, PLCD1, PLPP6, PLPPR2, POMK, PRKCD, PRKCZ, PRKD1, PTGER4, PTGS1, RARG, RASD1, RASSF6, RBP4, RELB, RHOB, RPS6KA6, SAT1, SIRT4, SLC25A10, SMOX, STX1A, STX1B, TFPI, TNFSF12, UBE2H
Column: Table3.xlsx-IPA-Unnamed_5

Genes (130): ABCG1, ADGRE1, ADGRG6, AKAP5, ALDH7A1, APOBEC3H, ARHGEF17, ARHGEF39, ARHGEF4, BLK, BMP4, BORCS8-MEF2B, CACNB2, CACNG8, CAPN5, CATSPER1, CAV1, CCL4, CCND1, CCR5, CD14, CD247, CD274, CD40LG, CD79A, CD79B, CDC42EP2, CDH2, CDH5, CFI, CHST15, CLDN5, CLEC10A, CLU, COL16A1, COL4A2, COL9A2, COL9A3, CPE, CREB5, CTSF, CXCL8, CYP27A1, CYP2C8, CYP2E1, DDIT3, DUSP4, EFNB2, EPHA2, ERBB2, F2RL1, FLT1, FPR1, FZD2, FZD6, FZD7, GBP2, GNA14, GNB1L, GNG11, GNG7, GRAP2, GRIN2D, GSTM1, HAMP, HELZ2, HLA-DQA2, HMOX1, HS3ST3B1, HSPA6, IL11, IL12A, IL1R1, IL1RN, ITGAX, JUN, KCNMB4, KDR, KRT18, LAMA5, LEF1, LPAR4, LTB, MAGI1, MALT1, MAOA, MAP1LC3B2, MAP3K15, MMP15, MYCN, MYH11, MYL11, MYLK, NDST2, NLRP2, NOG, NPR2, PARD3, PDGFD, PLCD1, PLPP6, PLPP7, PLXNA1, PNPLA7, POLR2F, PPP2R2B, PRKCD, PRKCZ, PRKD1, PRSS8, PSPN, PTGER4, PTGS1, PTGS2, RASD1, RBP4, RELB, RHOB, RPS4X, RPS6KA6, RRAS, SH3BP4, SMOX, STX1B, SULT1B1, THBD, TIMM10, TNFRSF4, TUBB1, UCHL1
Column: Table3.xlsx-IPA-Unnamed_6

Genes (123): ACSBG1, ADGRG6, ADGRL4, ARHGEF39, ARHGEF4, BMP4, CACNG8, CAPN5, CATSPER1, CAV1, CCL3, CCN2, CCR4, CD163, CD247, CD40LG, CD44, CD72, CD79B, CDA, CDH2, CDH5, CDK20, CDKN1C, CETP, CHRM3, CHST15, COL16A1, COL4A2, COL9A2, COL9A3, CR1, CR2, CREB5, CTSG, CX3CR1, CXCL8, CXCR6, CYP2C8, CYP2E1, DUSP4, EPHA2, EPHX2, ERBB2, F11R, F2RL1, F2RL3, FLT1, FN1, FUT7, FZD2, FZD6, FZD7, GATA3, GLP1R, GNA14, GNB1L, GNG11, GNG7, GP6, GRIN2D, GSTM1, GSTM4, GZMH, HBE1, HLA-DQA2, HMOX1, HSPA6, ID3, IFIT2, IL11, IL12A, IL17D, IL1R1, IL1RN, IL7R, JUN, KLKB1, KLRD1, LEF1, LY96, MAGI1, MAP3K15, MMP2, MSR1, MYCN, MYL11, MYLK, NDST2, NOTCH3, PARD6A, PDE6G, PLCD1, PLPP6, PLPP7, PNPLA7, PPP1R13B, PPP2R2B, PRKCD, PRKCZ, PRKD1, PRKG1, PRTN3, PTGS2, PTPRC, RAP1GAP, RASD1, RDH13, RELB, RPS4Y1, RPS6KA6, RRAS, SIRT4, SMOX, SOCS3, STXBP6, SULT1B1, TCF7, TJP1, TLR10, TLR3, TUBB4A, USP6
Column: Table3.xlsx-IPA-Unnamed_7

Genes (110): ACSM1, ADGRL4, ADORA2A, ARHGEF4, CATSPER1, CCL4, CCN2, CCND1, CCR5, CD40LG, CD79A, CDH2, CDH5, CHRM3, CLU, COL4A2, COL9A2, COL9A3, CR2, CREB5, CXCL8, CXCR6, CYP2C8, DAPK1, DNAH10, DNAJB1, EBF1, EFNA1, EGR1, ERAP2, F2RL3, FCER2, FLT1, FLT3LG, FMO5, FN1, FNIP1, FZD2, FZD6, FZD7, GATA3, GLP1R, GNA14, GNB1L, GNG11, GNG7, GRAP2, GSTM4, GSTM5, HBG2, HLA-DQA2, HMOX1, HSPA6, ID3, IL11, IL12A, IL17D, IL1R1, IL1RN, IL7R, JUN, KDR, KLKB1, LEF1, LGR4, LILRB1, LTB, MAGIX, MALT1, MMP15, MMP2, MSR1, MYH11, MYLK, NDUFA7, NPR2, NUDT11, PARD6A, PARP8, PDGFD, PLCD1, PLPP7, PPP1R13B, PPP1R16B, PPP2R2B, PRKCD, PRKCZ, PRKD1, PRKG2, PTGS2, RASD1, RBP4, RDH16, RELB, RHOB, RORA, RPS4X, RPS6KA6, RRAS, SAT1, SOCS3, SPP1, SULT1B1, SYN1, TCF7, TIMP3, TLR10, TLR3, TNFRSF10A, TUBB1
Column: Table3.xlsx-IPA-Unnamed_8

Genes (106): ADORA2A, ADORA2B, ALDH1L1, BLK, CCND1, CCR5, CD79B, CDH2, CDH5, CHRM3, COL16A1, COL9A2, COL9A3, CREB5, CXCL8, CYP27A1, DDIT3, DHODH, DNAH10, DNAJB1, DTX1, EFNB2, EGR1, ENC1, ERBB2, FCER2, FLT1, FLT3LG, FMO5, FPR1, FZD2, FZD6, FZD7, GAB2, GATA3, GNA14, GNB1L, GNG11, GNG7, GRIN2D, GRK4, GSTM1, GSTM5, HBQ1, HLA-DQA2, HSPA6, IL12A, IL17D, IL1R1, IL1RN, ITGAX, JUN, KDR, KLF2, LAMA5, LEF1, LEPR, LPAR1, LTB, MALT1, MAP1LC3A, MAP3K15, MMP15, MMP2, MYL11, NCKAP1, NLRP2, NOTCH3, NPR2, NR1D1, P2RY10, PARD3, PDE2A, PLCD1, PLEKHA4, PLPP6, PLXNA1, POLR2F, PPP1R13B, PPP1R16B, PPP2R2B, PRICKLE1, PRKCD, PRKCZ, PRKD1, PRKG1, PTGS1, PTGS2, PTPRC, RASD1, RBP4, RELB, RHOB, RPS4X, RPS4Y1, RPS6KA6, RRAS, SLC7A11, SOCS3, SPP1, SYT1, TF, TIRAP, TLR3, TLR5, TUBB1
Column: Table3.xlsx-IPA-Unnamed_9

Genes (92): ADORA2B, ALDH7A1, ARHGEF10, BORCS8-MEF2B, C3AR1, CD247, CD40LG, CDH2, CDKN1C, CLDN5, COL16A1, COL4A2, COL9A3, CREB5, CTSG, CXCL8, DUSP4, ELF1, EPHA2, ERBB2, FN1, FZD2, FZD6, FZD7, GAB2, GATA3, GNA14, GNB1L, GNG11, GNG7, GPX3, GRIN2D, GSTM1, GSTM4, HLA-DQA2, HMOX1, IFI30, IL11, IL12A, IL17D, IL1RN, ISG20, ITGAX, JUN, KDR, KLF2, KRT1, LAG3, LEF1, LEPR, LPAR1, LPAR4, LTB, MAK, MALT1, MAP1LC3B2, MMP15, MMP2, MYH11, NOG, PARD3, PARD6A, PDE2A, PDE6G, PDGFD, PLCD1, PLPP7, PPP1R16B, PPP2R2B, PRDM16, PRKCD, PRKCZ, PRKD1, PRKG2, PRTN3, PTGS2, PTPN20, PTPRC, RAG1, RASD1, RBP4, RELB, RICTOR, RPS4Y1, RRAS, SCN1B, SOCS3, SQSTM1, SYT11, TCF7, TLR10, TLR5
Column: Table3.xlsx-IPA-Unnamed_10

Genes (82): APOE, AREG, ARHGEF17, BCAR3, C3AR1, C5AR1, COL4A2, COL9A2, CREB5, CXCL2, CXCL8, DNAH10, EGR1, FPR1, FZD2, FZD6, FZD7, GAB2, GNA14, GNB1L, GNG11, GNG7, GRIN2D, GSTM1, GSTM4, GSTM5, HLA-DQA2, HMOX1, HSPA6, IFIT2, IL11, IL12A, IL7R, JUN, KCNIP3, KCNMB4, KDELR3, KLKB1, KLRD1, LEF1, LTB, LY96, MALT1, MAP3K15, MMP15, MMP2, MYH11, MYL11, NFIB, NOG, NPR2, PARD6A, PBX1, PDE9A, PDGFD, POMK, PPP1R13B, PPP2R2B, PRKCD, PRKCZ, PRKD1, PRKG1, PTGER3, PTGS1, PTGS2, PTPN20, PTPRC, RASD1, RBP4, RELB, RHOB, RPS4X, RRAS, RSAD2, RYR1, SELP, SIRT4, TAS1R3, TCF7, TGFBR3, TLR10, TLR3
Column: Table3.xlsx-IPA-Unnamed_11

Genes (78): ARHGEF4, C3AR1, C5AR1, CACNA1A, CALCRL, CD14, COL9A2, COL9A3, CXCL8, CYP2E1, FN1, FPR1, FZD6, FZD7, GLP1R, GNA14, GNB1L, GNG11, GNG7, GRIN2D, GSTM5, HLA-DQA2, HMOX1, HS3ST3B1, HSPA6, IL11, IL12A, IL17D, JUN, KDR, KREMEN1, LEF1, LTB, LY96, MAOA, MAP3K15, MARCKS, MMP15, MMP2, MSR1, MYL11, MYLK, NFIL3, NPR2, PDE2A, PDGFD, PLCD1, PPP1R16B, PPP2R2B, PRKCD, PRKCZ, PRKD1, PRKG2, PTGDR, PTGS2, PTPN20, PTPRC, RAG1, RAP1GAP, RARG, RASD1, RELB, RHOB, RPS4Y1, RRAS, S1PR1, SLC27A3, SPP1, STX1A, TAS2R14, TEK, TIRAP, TJP1, TLR3, TLR5, TNFSF12, TPSD1, TRPC1
Column: Table3.xlsx-IPA-Unnamed_12

Genes (69): C3AR1, C5AR1, CACNB2, CALCRL, CCR4, CETP, COL9A3, CXCL2, CXCR6, FLT1, FZD7, GNA14, GNB1L, GNG11, GNG7, GRIN2D, GRK4, HLF, HMOX1, HS3ST3B1, IL12A, IL17D, IL1R1, IL1RN, ITGAX, JUN, LEF1, LEPR, MAOA, MECOM, MID1, MMP15, MMP2, MYL11, NLRP2, NOTCH3, NPR2, PARP8, PDE6G, PLCD1, POLR2F, PPP2R2B, PRKCD, PRKCZ, PRKD1, PRKG1, PTGER4, PTGS2, PTPRC, RAG2, RAP1GAP, RARRES2, RASD1, RBP4, RELB, RGS18, RHOB, RICTOR, RPS6KA6, RRAS, SPP1, STX1B, TAS2R20, TCF7, TJP1, TLR5, TLR8, TNK1, TUBB1
Column: Table3.xlsx-IPA-Unnamed_13

Genes (65): C5AR1, CACNA1A, CACNG8, CALCRL, CCND1, CCR5, CHST15, CXCL8, EFNB2, FN1, FPR1, FZD2, GNB1L, GNG11, GNG7, GRAP2, GRK4, HMOX1, IL17D, IL1R1, IL1RN, ITGAX, JUN, KDR, KLRD1, LEF1, LEPR, LPAR1, LTB, MAOA, MAP3K15, MED12L, MMP2, MYL11, MYLK, NDST2, NFIL3, NOTCH3, PDE9A, PDGFD, PLCD1, PPP2R2B, PRKCD, PRKCZ, PRKD1, PRKG1, PRKG2, PTGER4, PTPN20, RAPGEF2, RASD1, RBP4, RELB, RHOB, RLN2, RRAS, RUNX3, RYR1, SOCS3, TCF7, THY1, TLR10, TLR8, TNFSF12, TUBB1
Column: Table3.xlsx-IPA-Unnamed_14

Genes (55): CACNB2, CALCRL, CAPN5, CCR4, CD14, CYP2C8, EGR1, FZD6, GNG11, GNG7, HLA-DQA2, HMOX1, IGFBP4, IL1R1, IL1RN, IL7R, ITGAX, JUN, LEF1, LTB, MAP3K15, MED18, MMP2, MYH11, MYL11, MYLK, NFIL3, NPR2, PAX5, PDE2A, PKIB, POLR2F, PPP2R2B, PRKCD, PRKCZ, PRKD1, PRKG2, PTGER3, PTGER4, PTGS2, PTPRC, RAP1GAP, RARG, RASD1, RELB, RHOB, RRAS, S1PR1, SLC2A3, TCF7, TGFBR3, TIMP3, TLR3, TNFRSF10A, TNFSF12
Column: Table3.xlsx-IPA-Unnamed_15

Genes (49): CACNG8, CATSPER1, CCND1, CCR5, CHRM3, CYP2E1, FN1, FZD7, GNG7, IL11, IL12A, IL1R1, IL1RN, ITGAX, JUN, LAMA5, LTB, MMP15, MYL11, MYLK, NDST2, NOTCH3, NR1D1, PDE6G, PLCD1, PPP2R2B, PRKCD, PRKCZ, PRKD1, PTGER4, PTGS1, PTGS2, RASD1, RELB, RICTOR, RRAS, SHE, SOCS3, SOX18, SPP1, SQSTM1, STX1A, TCF7, TF, TIRAP, TLR5, TNFSF12, TNFSF8, TXK
Column: Table3.xlsx-IPA-Unnamed_16

Genes (46): CALCRL, CCR4, CHRM3, COLEC12, FMO5, FZD2, IL11, IL12A, IL1R1, IL1RN, ITGAX, JUN, KDR, KRT1, LAMA5, LTF, LY96, MAG, MMP15, MMP2, PARD3, PDE9A, PLCD1, PPP2R2B, PRKCD, PRKCZ, PRKD1, PRKG1, PTGS1, PTGS2, RASD1, RELB, RRAS, RUNX3, SLC2A3, SOX6, STX1A, STX1B, TCF7, TEK, TF, TGFBR3, TLR10, TLR3, TLR8, UTF1
Column: Table3.xlsx-IPA-Unnamed_17

Genes (38): CATSPER1, CCR5, CR1, CREB5, FZD6, GSTM1, IL12A, IL17D, IL1RN, JUN, KRT18, LEF1, LEPR, LTB, MAG, MMP2, MPZ, MYL11, PARD6A, PKIB, PLCD1, PRKCD, PRKCZ, PRKD1, PRKG2, PTGS2, RASD1, RBP4, RELB, S1PR1, SAT1, SMOX, STX1B, TCF7, TIMP3, TIRAP, TLR3, TNFSF12
Column: Table3.xlsx-IPA-Unnamed_18

Genes (34): CCL3, CD247, CHRM3, CR2, CX3CR1, FZD7, GSTM4, IL17D, IL1R1, ITGAX, LEF1, LY96, MMP15, MMP2, MYH11, NDUFA7, PDGFD, PF4, PRKCD, PRKCZ, PRKD1, PTGDR, PTGS2, RASD1, RELB, RRAS, SLC2A3, SOCS3, STXBP6, SULT1B1, TGFBR3, TLR10, TLR5, TNFSF12
Column: Table3.xlsx-IPA-Unnamed_19

Genes (37): CCL4, CDH5, CREB5, CX3CR1, CXCR6, GSTM5, IL11, IL12A, IL1R1, IL1RN, IL7R, JUN, LTB, MMP2, NDUFA7, PADI4, PF4, PLCD1, PPBP, PRKCZ, PRKD1, PRKG1, PTGER3, RAPGEF2, RASD1, RELB, RGS1, RHOB, RRAS, SELP, SPP1, SYN1, TCF7, TGFBR3, TLR3, TLR8, TNFSF8
Column: Table3.xlsx-IPA-Unnamed_20

Genes (34): CCR4, CHRM3, CX3CR1, CXCR6, CYSLTR2, HMGCS1, IL1RN, IL7R, JUN, KDR, MYH11, MYL11, PDGFD, PF4, PLCD1, POLR2F, PPBP, PRKCD, PRKD1, PRKG1, PRKG2, PTGER4, PTPRC, RASD1, RELB, RGS17, RRAS, SELP, SOCS3, SYT1, TCF7, TLR10, TLR5, TNFSF12
Column: Table3.xlsx-IPA-Unnamed_21

Genes (34): CCR5, CX3CR1, CXCR6, CYSLTR2, DUSP4, HS3ST3B1, IL12A, ITGAX, JUN, KLF9, LEF1, LTB, PDGFD, PLCD1, PPP2R2B, PRKCZ, PRKG2, PTGS2, RAG1, RAP1GAP, RASD1, RELB, RGS18, RHOB, RRAS, SELP, SYT11, TCF7, TEK, THY1, TIRAP, TLR3, TLR8, TNFSF8
Column: Table3.xlsx-IPA-Unnamed_22

Genes (27): CHRM3, CXCR6, CYSLTR2, F2RL1, IL1R1, IL1RN, JUN, LEF1, LPAR1, LYST, MALT1, PLCD1, PRKCD, PRKD1, PRTN3, PTPRC, RARG, RASD1, RELB, RGS18, RPS6KA6, RRAS, TGFBR3, TLR10, TLR5, TNFSF12, TNK1
Column: Table3.xlsx-IPA-Unnamed_23

Genes (24): CREB5, CYSLTR2, F2RL1, F2RL3, IL1RN, JUN, LEPR, LTB, MMP15, NLRP2, PLCD1, PLXNA1, PRKCZ, RASD1, RELB, RHOB, RORA, RRAS, S1PR1, SMOX, TLR10, TLR3, TLR8, TNFSF12
Column: Table3.xlsx-IPA-Unnamed_24

Genes (22): CX3CR1, ECM2, F2RL3, FCER2, FPR1, IL11, JUN, MALT1, MAP3K15, MMP2, MYL11, PF4, PLEKHA4, PRKCD, PRKD1, RELB, RRAS, RYR1, SPP1, SULT1B1, TLR3, TLR5
Column: Table3.xlsx-IPA-Unnamed_25

Genes (26): CXCL8, EFNA1, FLT1, FN1, FPR1, FZD2, IL12A, JUN, LY96, MAP3K15, MYLK, NOTCH3, PDE2A, PPBP, PRKCZ, PRTN3, RASD1, RRAS, RYR1, SLC12A5, SMPDL3B, TAF6L, TEK, TLR10, TLR5, TLR8
Column: Table3.xlsx-IPA-Unnamed_26

Genes (20): CXCR6, EFNB2, FPR1, FZD2, FZD6, IL17D, MAOA, PAX5, PDE6G, PDGFD, PRKD1, PTPRC, RASD1, RRAS, RYR1, SELP, SHE, TCF7, TLR3, TLR8
Column: Table3.xlsx-IPA-Unnamed_27

Genes (17): CYSLTR2, ELF1, FZD2, FZD6, FZD7, ISG20, NDST2, PDE9A, PRKCD, PTPRC, RASD1, RELB, SLC2A3, SOCS3, TIMM10, TLR5, TNS2
Column: Table3.xlsx-IPA-Unnamed_28

Genes (16): ERBB2, FZD6, FZD7, GLP1R, ITGAX, JUN, PLCD1, PRKCZ, RASD1, RELB, RRAS, SLC27A3, SOCS3, TCF7, TIRAP, TLR8
Column: Table3.xlsx-IPA-Unnamed_29

Genes (15): EREG, F2RL1, FZD7, GLP1R, GNA14, LILRB3, MARCKS, PRKCD, PRKD1, RELB, RPS6KA6, SEMA4F, SMOX, TLR10, TLR8
Column: Table3.xlsx-IPA-Unnamed_30

Genes (13): F2RL1, F2RL3, GAB2, GLP1R, GNB1L, LTB, MYL11, PRKCZ, RASD1, RRAS, SEMA6A, SULT1B1, TLR3
Column: Table3.xlsx-IPA-Unnamed_31

Genes (12): F2RL3, FLT1, GLP1R, GNA14, GNG11, MALT1, PLCD1, PRKD1, RELB, RTEL1, TLR5, TUBB1
Column: Table3.xlsx-IPA-Unnamed_32

Genes (10): FPR1, GNB1L, GNG7, GPR162, PRKCD, PRKG1, RHOB, TCF7, TLR8, TUBB4A
Column: Table3.xlsx-IPA-Unnamed_33

Genes (11): FZD2, GNG11, GPR162, GPR27, PRKCZ, PTGS2, RRAS, TGFBR3, TNFSF12, TRAF1, WNT2B
Column: Table3.xlsx-IPA-Unnamed_34

Genes (8): FZD6, GNG7, GPR27, GPR52, PRKD1, RASD1, SPP1, VCAM1
Column: Table3.xlsx-IPA-Unnamed_35

Genes (7): FZD7, GPR162, GPR52, GPR63, RASD1, RELB, TCF7
Column: Table3.xlsx-IPA-Unnamed_36

Genes (8): GLP1R, GPR27, GPR63, HMOX1, RASGRP3, RELB, RRAS, TF
Column: Table3.xlsx-IPA-Unnamed_37

Genes (8): GPR162, GPR52, GRK4, JUN, RELB, RHOB, RYR1, TGFBR3
Column: Table3.xlsx-IPA-Unnamed_38

Genes (7): GPR27, GPR63, JUN, LGR4, RRAS, SMPDL3B, TIRAP
Column: Table3.xlsx-IPA-Unnamed_39

Genes (7): GPR52, GRIN2D, LGR4, LPAR1, SHE, TGFBR3, VCAM1
Column: Table3.xlsx-IPA-Unnamed_40

Genes (6): GPR63, KDR, LPAR1, LPAR4, TLR3, TNFSF12
Column: Table3.xlsx-IPA-Unnamed_41

Genes (7): IL1R1, ITGAX, LGR4, LPAR4, MMP2, TLR8, TNFSF8
Column: Table3.xlsx-IPA-Unnamed_42

Genes (7): IL7R, LGR4, LPAR1, MAP3K15, P2RY10, TNFSF12, WNT2B
Column: Table3.xlsx-IPA-Unnamed_43

Genes (6): ITGAX, LPAR1, LPAR4, MYL11, PPP2R2B, TNFSF8
Column: Table3.xlsx-IPA-Unnamed_44

Genes (6): JUN, LPAR4, MYLK, P2RY10, PRKCD, TRAF1
Column: Table3.xlsx-IPA-Unnamed_45

Genes (6): JUN, KDR, MALT1, P2RY10, PLCD1, PRKCZ
Column: Table3.xlsx-IPA-Unnamed_46

Genes (6): KLF8, LEF1, MARCKS, PDE2A, POLR2F, PRKD1
Column: Table3.xlsx-IPA-Unnamed_47

Genes (6): LEF1, LGR4, MSR1, PDE6G, PRKCD, PTGDR
Column: Table3.xlsx-IPA-Unnamed_48

Genes (6): LGR4, LPAR1, MYH11, PDE9A, PRKCZ, PTGER3
Column: Table3.xlsx-IPA-Unnamed_49

Genes (6): LPAR1, LPAR4, MYLK, PRKD1, PTGDR, PTGER4
Column: Table3.xlsx-IPA-Unnamed_50

Genes (6): LPAR4, MMP15, P2RY10, PTGDR, PTGER3, RASD1
Column: Table3.xlsx-IPA-Unnamed_51

Genes (5): MMP2, PRKCD, PTGER3, PTGER4, RRAS
Column: Table3.xlsx-IPA-Unnamed_52

Genes (6): NAPSA, P2RY10, PRKCZ, PTGER4, RAP1GAP, S1PR1
Column: Table3.xlsx-IPA-Unnamed_53

Genes (5): P2RY10, PRKD1, PTGDR, RASD1, SSTR2
Column: Table3.xlsx-IPA-Unnamed_54

Genes (6): PLCD1, PTGDR, PTGER3, RELB, RRAS, TAS1R3
Column: Table3.xlsx-IPA-Unnamed_55

Genes (6): PRKCD, PTGER3, PTGER4, RGS18, S1PR1, TUBB1
Column: Table3.xlsx-IPA-Unnamed_56

Genes (6): PRKCZ, PTGER4, RASD1, RRAS, SSTR2, TUBB4A
Column: Table3.xlsx-IPA-Unnamed_57

Genes (5): PRKD1, RASD1, RRAS, S1PR1, TAS1R3
Column: Table3.xlsx-IPA-Unnamed_58

Genes (5): PTGDR, RRAS, S1PR1, SMPDL3B, TGFBR3
Column: Table3.xlsx-IPA-Unnamed_59

Paper: PMC11502414
